Paper: PMC2902679
Gene lists read by software from the paper's tables and supplementary files (Rummagene). Names were converted to human gene symbols, whatever the organism studied; row order is not kept.

Column: v1.xml-Table_1-Unnamed_0
Genes (12): IGF1, IL3RA, KLF4, MMP9, PKLR, PLAU, RHOC, SPARC, TERT, TGFB1, VCAM1, VEGFA
